Source: Rummagene, which extracts columns of genes from supplementary tables. Genes are given as human symbols even where the study used another organism, and not in the table's order.

Genes (22): KRT33B, CXCR3, CD1C, KRT74, KRT72, KRT75, FASLG, DSG4, KRT81, CCL5, CD28, JAK3, KRT73, HOXC13, CCL18, CXCL9, ITK, IL23A, CCR5, KLRK1, BTK, KRT83
Column: ALL-80-2348.nxml-TABLE_1-Unnamed_0

Genes (15): KRT73, KRT81, DSG4, HOXC13, IL15, KRT85, IL2RA, KRT32, KRT83, TNF, KRT86, KRT35, KRT74, KRT82, KRT33B
Column: ALL-80-2348.nxml-TABLE_2-Unnamed_0

Genes (26): CD28, CD1B, ITK, KRT73, KRT82, CXCL9, HOXC13, KRT32, KRT85, FGF18, CXCL10, ITGAX, BTK, KRT74, KRT81, CCL5, CCL13, KRT83, KRT71, KRT75, KRT72, IL7, DSG4, KRT33B, TXK, IRF1
Column: ALL-80-2348-s001.docx-0-Unnamed_0

Genes (18): SCGB3A2, SIRT2, SRC, ANGPT1, LXN, CCL4, CCL17, CXCL5, CD84, TIMP4, SORT1, CCL13, CD40LG, STK4, CPA1, CPB1, CCL3, DECR1
Column: ALL-80-2348-s001.docx-1-Protein

Genes (30): PGLYRP1, HGF, CCL4, MMP10, DCN, PRTN3, EFNA4, VEGFD, AMBP, S100A12, KLK6, MPO, OSM, IL7, CLEC1B, NTF3, CD38, RETN, CCL13, ITGB1BP2, LPL, FRZB, CXCL6, CTSC, CHIT1, LEP, TNFSF11, IL17C, CD300C, PI3
Column: ALL-80-2348-s001.docx-2-Unnamed_0

Paper: PMC12368755
